Gene lists read by software from the paper's tables and supplementary files (Rummagene). Names were converted to human gene symbols, whatever the organism studied; row order is not kept.

Genes (890): GNPDA1 RACK1 CHD9 CHCHD2 SFN SFRP4 EIF1B ARPC1B RBMS1 TMSB4X GSTO1 SAP18 BANF1 HSPB1 UBE2D3 CFAP68 FN1 STMN1 ID2 MAGED2 SS18L2 LTBP3 ZBTB20 EIF3E APOD FOXC1 TUSC3 OSER1 GPC6 SERBP1 CTNNB1 SIPA1L1 PLEC TNC LRP1 AHSA1 MMP13 NDUFC1 MDM4 RPL18 GJA1 ITPR2 ARF6 MAP1LC3B ACTR2 UBE2H IL1R1 PRRC2C TFPI RPL15 NT5E OTOS ARGLU1 PRRX1 UQCC2 HERPUD1 DNAJB1 CUTA PCSK1N ETS2 PRDX4 RDX NUPR1 CMPK1 FGF2 DYNC1I2 ITM2B VDAC2 TMEM123 TUBB2A WFDC2 AHNAK BCLAF1 TSC22D3 TCEAL4 RPL23 FBXW11 IGFBP7 ATL3 RPL10A NOTCH2 CDO1 S100A2 IER2 URI1 RIN2 SGK1 CFH CDC50A SERPINA5 TM4SF1 CSRP2 AKAP9 MT2A SERTAD1 MORF4L1 SREK1 BTF3 CNMD CBX5 CSPG4 RNF19A COL11A1 DNAJC15 TGFB1 EMP2 PFN1 EIF1 BEX3 APP FOXC2 RPL13 NLRP1 CRLF1 STMP1 FXYD2 ILF2 FAM43A CLIC4 SSR1 CTSD NOP10 PEBP1 FABP5 BBX KCNMA1 CDKN1A RPL27A CFAP97 CD99 RGCC IL6ST CYCS ZFHX4 HNRNPK TACC3 MT1F FAT1 COL12A1 PLOD2 RPL13A KCTD12 RPS27A ACTR3 AP3S1 SCARA3 FSTL1 UACA NME3 COL10A1 PDGFRA ISLR VPS4B CD44 NSRP1 CD81 COL5A2 ATP5ME EIF4G2 NKX3-1 UQCR11 SERPINE1 NFE2L2 LMBRD1 PREX1 NNMT NFIL3 GCLM HLA-B QKI LOX SLTM SLC5A3 CILP2 GRN ACAP2 SRRM1 SYNE1 RPSA PPP1R15A HNRNPM ELOB DPM3 LAMB2 LTBP2 LCN2 RPS21 TSPAN2 HSP90AA1 IDI1 COL9A3 ACTB HTRA1 RBBP4 RFTN2 ELF3 HSPD1 YWHAH CEBPG PRELP JUNB LAYN BOLA3 CRTAC1 COX17 SNRPD3 IFITM1 FRMD4B MPC2 GSTP1 SAT1 ZFAND2A BEX5 GTF3A DPH3 PCOLCE PKD2 UBE2D1 LGALS3 ITGA10 SMAD5 SMOC1 SRGN PLS3 SLC20A1 TUBB4B RRBP1 COLEC12 SEC31A PAM N4BP2L1 CPE MT1M JAG1 MRPL18 TUBA1C COL6A1 TCEA1 COL27A1 RPL18A TPR TCEAL5 RPL36AL THBS1 PNN C5orf15 AKIRIN2 RTF1 TPM1 DSTN MBNL2 CBX1 FNIP1 POLR2L NPM1 GTF2B CIRBP PTBP3 ARL4A TIMP2 TBL1XR1 SF3B1 RPL37A SKI TPT1 DDIT4 CHPT1 FTH1 SRSF3 ITM2A RPL30 ETS1 BCL2 POLR1D ACKR3 XRN2 TLE4 CLIC3 OSBPL8 MAFG IFI6 CHORDC1 YWHAE FAM20C CAPRIN1 SQSTM1 ZNHIT1 SH3GLB1 NDUFAF2 KLF6 ZEB1 CCNL1 IRS2 CST6 PICALM CHMP3 R3HDM2 SOX4 HMGB2 CHAC1 PHF3 TM9SF3 RBX1 COPZ2 PHLDA1 RYBP PRMT2 TUBB2B TWSG1 RBM17 TM9SF2 SRSF7 RBPJ PNRC1 CLCF1 GMDS WDR45B PDCD6IP HIP1 PET100 FNDC4 ODC1 RPL3 CAPS TSPAN4 DAB2 TAF9 SMAD7 RPS27L NMT1 ANGPTL2 TLN1 HMGA1 GEM LARP6 CITED4 RARRES2 NRP1 CYSTM1 RPL23A DIXDC1 KRT18 TMEM45A SULF1 C1orf56 ECM2 NDUFA13 RPS13 NACA SLC26A2 IRF2BP2 RPS16 NFE2L1 S100A6 BCL6 RBP4 ASPH APLP2 GNG11 SOX5 LMAN1 EEF1B2 COL6A3 FOSB UBC MAF NKTR FHL1 WSB1 DYNLL1 OSMR ABHD5 RPS8 BCAS2 FOS TSPYL2 DDX17 SELENOM SPINT2 DDX46 HMGN2 ANG SPARC DDX1 ERN1 EEF1D ATP5F1E LRRFIP1 MACF1 HEXIM1 GPRC5A ATP5IF1 RPLP0 ZFHX3 MAFF SRSF2 ZFP36 HNRNPC NDUFB2 TAF7 PFDN1 NDRG2 HMGB1 FOXO3 ZFP36L2 CD83 TAF1D NFIC PEA15 PDS5B PRDX6 TMX1 MAP4 RETREG1 FRMD6 RUNX3 SPTSSA ARID5B SKAP2 LSP1 MYCBP2 PPP3CA MARCKS MAP7D3 CHI3L1 BOC DDR2 PRDX1 COL1A1 RPL7 CEBPB FOXP1 HAPLN1 ESF1 TPM4 SOD3 RYK ZNF503 RPS25 STAG2 AP2B1 ATP6AP2 WWTR1 LTBP1 RPL7A A2M TMEM106B LARP7 RUNX2 RPL8 NDUFB4 HSPA1B RPS4Y1 LPIN2 SERINC1 RPS7 CLEC3A DKK1 ATP5MF ENAH PDPN EIF5 S100A1 DDIT4L GPX8 RPS23 NET1 ENPP1 WEE1 TNFRSF12A PMEPA1 CD47 MMP3 PAPSS2 LNPEP PPFIBP1 CCPG1 DTWD1 CDC42 EIF4A3 TCEAL8 PTPRA MRPS6 TPD52L1 NFKBIZ KTN1 BARX1 G0S2 CLMP NDUFB1 MXD1 RPS18 PRKDC RSBN1L NUPR2 CYP20A1 PDXDC1 MT1A LIMCH1 SELENOP FZD8 SBDS MYDGF INTU CIB1 SOD1 DNAJB6 COX6C NR3C1 SESN2 OST4 KRTCAP2 TGFBR3L MT1E CRYAB CRIP1 GLDN ETNK1 LMO4 CKB EMILIN1 COXFA4L2 ITPRIPL2 ZFP36L1 COL1A2 CAMK2D TMCO1 MYL12B RAN SEC62 COL2A1 GTF2H5 DNAJA1 RPS20 MT1G DLC1 PSME1 COL9A2 RPL10 RPL11 HSPA6 DDIT3 RFC1 RPS3 COX7A1 SLC14A1 SIL1 ERP29 SLC1A5 GOLIM4 CFAP20 CTH GNAS RPL14 IK TGFBR1 ISG20 BHLHE40 TUBA1A XRCC5 KIF22 PTH1R CAMSAP2 TIMP3 GALNT1 HNRNPA2B1 CAST OMD WBP2 RPS3A LGALSL RAB3GAP1 ADM TRIB1 NCK2 SLC38A1 SLPI EPB41L2 COL11A2 HES1 MFGE8 SLC25A33 AEBP1 ATP1B3 TCEAL6 ENHO TTC3 ARG2 CPNE3 SHOC2 HBA2 PITHD1 EIF3H ARCN1 MEF2C SMIM14 MT1X ACAN RPL35A NDUFB3 CPQ TMEM50A LDLR CBX3 MANF BEX2 CHI3L2 PIM3 CP S100B CHRDL2 BUD23 CCND2 SERINC3 HMOX1 RPS4X NEU1 DUSP14 PLIN2 BNIP3 RASD1 NEDD8 SLC25A5 IRF2BPL CYTL1 NRP2 IFITM2 LDHB RHEB HSP90AB1 RPL32 SESN3 EMP1 MYL12A MXRA8 NBDY FXYD6 GOLGA2 UBE2S MARCKSL1 HSPA1A CAPZB CSNK2A1 TMEM98 SLC30A1 HSBP1 PDAP1 SON SERPINA1 ADAMTS6 FRZB SEC23A CD109 HAX1 PTTG1IP OAZ1 C12orf75 RPL24 PRKAR1A SMOC2 SPTBN1 ARPC5 FERMT2 METRNL INHBA CD164 ELK3 MBNL1 CPVL COL3A1 DCN CLEC11A SGCB NMB ITGB1 BGN UQCRQ MATN4 MAML2 SKIL TCF4 RAB14 RPS14 SPECC1 CILP COX7A2L EFNA1 PPIC CREB5 UBXN4 RAB2A FTL KLF10 NDNF ACTN1 CSTB ANKRD28 DNAJB4 ARL6IP5 PTX3 RPS2 FGFR1 ARID1B ID1 SOCS1 BOD1L1 SREK1IP1 RRAD ERF RPL31 SERP1 RPL5 VAMP5 SOCS3 HP1BP3 ESD IFITM3 VMP1 CHMP5 CST3 TMEM243 GAS6 RPL19 LUZP1 TNRC6B TOMM7 RAPH1 SELENOK ATP6V0E1 SSPN HSPA9 ANKH SLC29A1 ADK SNORC SPCS3 AKAP13 CANX GSN FAP MEF2A CSRP1 BAG3 NICOL1 MATN3 RPS6 CKS2 ABI2 PPP1CB PLA2G2A SERPING1 SDCCAG8 DNAJB9 TPI1 EDIL3 DUSP2 DST BUD31 MELTF HSPH1 CCDC80 EGR1 RPS11 SERPINI1 HBB TIMP1 WLS ARL6IP1 LGALS1 MRPL57 SERPINE2 CCT4 TUT4 METAP2 DYNC1H1 NFIA RGS16 ARPC2 HSPA8 CLU C11orf96 TRPS1 COL6A2 TNFRSF11B FLNA CYBRD1 BLOC1S1 PHLDA2 IER3 SCUBE1 RPS5 BCAT1 LUC7L CDH11 UFC1 TCEAL2 UAP1 BEX4 DMKN CD9 RPS12 YWHAB PDGFA UBL5 RBM8A NDUFS8 CCDC88A RND3 ITGA11 RHOBTB3 PDGFC CLTC ATRX ARHGDIB CDK2AP2 SRSF5 RGS10 LUM CYBA TGFBR2 SCRG1 IBSP CALD1 GLG1 TMEM106C RPL9 PTTG1 ACTN4 UPF2 UQCRH PEG3 FGFBP2 UGCG IFI16 HIPK1 VEZF1 MAFB RPL21 HNRNPA1 DCXR TUBA1B KLF9 UBB TXNIP HLA-C SHC4 CCNI AOC2 PNP S100A10 AZGP1 BTG3 NR1D2 MRC2 ATP5PF SCARB2 ADIRF MT1H ALDH1A2 EIF2S2 MED13L FBXO2 ITM2C ATF4 TCF7L2 HSPE1 ATP2B1 RPS9 IER5 PKIG IL17B NUCKS1 PODNL1 PLAGL1 RPL26 SPP1 HNRNPH1 ARRDC3 RSRC1 S100A4 DPYSL2 ANAPC16 SEM1 FNDC3B SLC3A2 B4GALT1 RPL29 ANKRD37 TGIF1 CHD2
Column: Table_2.xlsx-NPPC-p_val; Table_2.xlsx-NPPC-entrezID

Genes (845): HNRNPH1 CCSER2 COX7C NUFIP2 RCAN2 LBH PRRX1 YPEL2 FTH1 ARPC5 MIA3 CSDE1 MYH9 RAPGEF2 YWHAB RALBP1 HNRNPUL1 IGFBP4 TMEM50A THY1 ARHGEF12 ANKRD12 ANKRD10 COX7A1 FKBP1A NR4A3 GABARAP SF1 STRN3 LGALS1 THOC2 BTBD7 ARHGAP5 NSRP1 RNF5 DYNC1LI1 SLC7A2 C1QBP RPS5 TPR STEAP4 DNTTIP2 PURB RBM6 HNRNPM PUM1 PSMC3 ARID5B FXR1 UQCRQ UBE2M UTRN RBM8A RPL22 RABGAP1 ATP5F1C PTP4A2 TWIST1 OLFML2A ATXN2 NDUFB9 SLC40A1 CDK12 HNRNPA0 GMFG TENT5A ARPC2 ATP5F1A KCNE4 G3BP1 PRRC2C ATP5ME ACAP2 SUMO2 RPS27 FSTL1 RTF1 ATP5MG MAP4K4 SELENOW MAP4 NFE2L2 MAFB ABL2 CEBPD ATRX ARID4B R3HDM2 ATP2A2 PDE4B BPTF LUC7L ELF2 MAPRE2 COQ10B SMAD5 MED13L DDAH2 KCTD20 FBXW11 NR2F2 DSTN BLOC1S1 METAP2 LIMS1 EIF3F MIER1 SORBS3 RPS24 KPNA2 RAB13 PRKAR1A GJC1 COL14A1 LGI4 TAOK1 TXNRD1 COL4A2 CYGB NUCKS1 FYTTD1 HNRNPA3 ID1 SUGT1 ZNF503 COXFA4L2 ERF TNFRSF1A SOX4 CSKMT XRCC5 HNRNPH3 TUBA1A SELENOP ACYP1 CYSTM1 RPS19 PSMD12 YWHAE SERINC1 AP2S1 GCLM COX7B ELOB RAB21 PCBP1 ROCK2 DDX18 CCND2 MGMT ZFYVE16 ACTN1 WDR45B UBXN1 NR4A2 SELENOF KDM6B BRAF HDGF PDLIM5 MSN REL TNFAIP3 CD151 THAP2 CRISPLD2 NASP FNBP4 DYNC1LI2 ETS1 CMC2 ECE1 VEGFA BTF3 MYO1B CCT2 AAK1 FOS UBR5 POLR2L DLC1 TFPI ITGA7 PCM1 COL1A2 COL6A3 HMGN2 RYBP ATP6V0D1 RBM39 DPYSL2 HNRNPU PRMT1 NGF CLTC HNRNPL SLC12A2 ING1 EBF1 CLIC1 CDC42 NDUFB1 EEF2 VASP NOP56 ZBTB7A PPP1R14A PNPLA8 MIF PCBP2 PLS3 MLF1 ARHGEF7 RHOB BRD7 COBLL1 CRIP2 BTG2 RPL18A QKI TPM4 CHRAC1 IL6ST ZFP36 PTPN1 S1PR3 TSC22D2 NRARP CGGBP1 RAB10 SKAP2 ATP5PD SNRPB CALM1 CPEB4 AKAP13 ARGLU1 TBCA RPL3 CAPZA1 ZC3H15 RPS15A RAB8B TMSB10 SYNE2 COL4A1 GNG12 PLXND1 MAP7D3 TRIM28 CDK4 PTPRG NDUFA12 OAZ2 DDX46 NDUFS5 PPP2R5E DYRK1A PSMA4 ZEB1 TOPORS DHX15 IFRD1 BCL6 MSRB3 POMP NOTCH3 DUSP14 APP HSPA9 YWHAG PFN1 MTUS1 IRF2BPL MAP1B HES4 GEM IK JUND PPIA COL18A1 TINAGL1 IL6 ZC3HAV1 REEP3 HNRNPAB PPM1G A2M CPM CFL1 APEX1 FLNA SKI CCL2 ARPP19 VEZF1 ESAM MAPKAPK2 ZFP36L1 GYPC ZNF331 CPE PRP4K PSMA7 ID3 BCAP29 HMGB1 SORBS2 TMEM165 RPS16 SP100 GAPDH LDHA NDUFB11 EIF3G HIPK3 B2M LARP7 LZTS1 ACTA2 PABPC1 PRSS23 CAST EPAS1 HLA-E EDNRA MYL9 FOXC2 DYNC1H1 SPEN TFAM CDV3 ID4 NBEAL1 CREBRF MAP3K20 HAPSTR1 IGFBP5 LIMA1 ING2 RBPJ CAMK2D DKK3 ATP1B3 PTN BGN UPF2 SPRY1 MYH11 TUBA1B DDX3X SLC38A2 ARHGEF17 PHLDA1 PHLDA2 PLN WDR26 ADAMTS4 ZBTB38 RPL36A MPRIP MRPL32 MYC PTPRA ATN1 TCF7L2 UQCC5 PPP1CC YBX1 PEAK1 EIF4G2 BRD4 CHD1 PLEKHA4 SOCS5 LRRC75A B3GNT2 KIF5B MCL1 NXF1 CRIM1 RPS2 PGF VCL NDUFA2 ADGRA2 MECP2 TNS1 TPM2 EIF1B DHX36 AKAP12 NT5DC2 CASQ2 GUCY1B1 FOSL2 MARCKS UBE3A S100A4 CHMP3 CDC50A SRGN BAZ2A JAK1 NUCLEOLIN CAND1 KIRREL1 SPTBN1 EFHD1 RRAD HNRNPDL CSNK1A1 DYNC1I2 PLSCR1 CHP1 MYL12A NFIL3 OSBPL8 ETS2 RPS29 AHR BOLA3 TMED5 RB1CC1 EIF5A SASH1 KMT5A RSBN1L RHOA MXI1 TLN1 CEP350 AEBP2 ATP1B2 UTP11 PSMC6 PTMS GCC2 ZSWIM6 KIAA0040 MSL1 ARIH1 COL5A2 DNAJA1 EIF3J PDK4 SH3BGRL CALM2 SLAIN2 TXN EEA1 CAPZB PTP4A1 SYF2 ANGPT2 TERF2IP IER3 ATP6AP2 ARID1B CUX1 PPP4R2 FAT1 MAF MOB1A FBXO32 UBE2L3 BCAM COL3A1 TSEN34 YAF2 VMP1 CYCS ARID1A CHMP5 WASF2 SERPINH1 ASH1L CAV1 COX6C CCDC82 USP10 NCOR1 CCDC102B NMT1 EMD WBP11 NAA50 SPARCL1 DDX21 EIF3A FNIP2 FBXO11 CCDC47 RAB11A TRIM8 MRPL47 RANBP1 LTBP1 NDUFA6 ATF4 BNIP3L LRRC32 RAP1B NOL7 IGFBP7 SLCO3A1 PELI1 TPM1 PRKG1 RGS16 PDE5A C1orf54 RAB14 CHMP1B NCKAP1 FKBP4 UACA IFITM2 KLF9 PTMA ARHGAP21 GNL1 AFF4 OGA TGFB1I1 WDR43 RPS8 MAT2A ARF6 PTBP3 CCDC107 MEF2D ZFP36L2 TJP1 RBMS3 ATP5F1E CRIP1 PSME2 PLEC PPP1R10 ITGAV CHCHD10 COTL1 PAWR RPS10 CDH11 NUDT4 ATP2B4 VAMP2 DLGAP4 RUNX1 KMT2E KPNB1 CTNNA1 PPP1R15A TCF25 LUZP1 ZNF644 STOM NFKBIZ CAMK2N1 LAMC1 HIVEP2 TMEM47 INHBA MEF2C NUTF2 ATP5F1B SLC25A6 HEY2 SHOC2 PHACTR2 PLIN2 NAP1L1 ARHGDIA NDUFB10 GLRX5 ANKRD11 NONO SERBP1 COL1A1 KHDRBS1 DNAJC8 CAVIN1 RPL29 ANGPTL4 ADAMTS1 YY1 SRRM2 PFDN2 ARHGAP10 PEA15 NRP1 ACTN4 IST1 RNF152 IFI16 PPP1R15B MYLK TUBB COL6A1 FOXO3 MAML2 APOE IFITM1 TRA2B RPL38 ATF3 APOLD1 NCK2 APLP2 EIF1AX FAM133B JAG1 PLEKHO1 SLK DUSP5 AGO2 AXL SET TBC1D15 KLF13 MBNL2 IRF1 FERMT2 ARHGAP29 CHSY1 MYL6 SSTR2 SQSTM1 KMT2A ATP5PF CALCOCO2 TMSB4X FOSB GLUL GPBP1 SH3GLB1 UBE2N MACF1 HIGD2A JOSD1 CTBP2 CDKN1B RHOQ UBA2 RCAN1 COX6A1 RPL27 CLIP1 RAB9A SYNCRIP STK24 ABCF1 COL6A2 ANO6 TMOD3 TRMT10C MIDN SLC2A3 CSNK1E CEBPZ HNRNPC ADIRF PSMB3 HCFC1R1 ITGB1 PCNP TRIM44 REV3L NR3C1 RSL1D1 MCAM RPL35A GATAD2A ZFHX3 TAF1D CAVIN3 BBX RPS15 SRRM1 PPP1R12A CALD1 NR4A1 FOXC1 SOCS2 FAM241A PMEPA1 SUPT5H CYBA SMC3 CELF1 ALKBH7 CAP1 MAPRE1 OPTN MAFG PDGFRB YWHAZ FAM107B SUB1 PALLD FUS CCNL1 C5orf24 ENAH PAK2 UGCG PSME1 GNB1 PPP1R14B HLA-B RIT1 IFITM3 IPO7 INAFM1 NET1 HIPK2 HOOK3 RSF1 RLF EIF4A3 CSRP2 PTPN12 RAC1 CHURC1 PKIG DDX5 CD40 ZEB2 GJA4 DNAJB4 HLA-A CMTM6 VASN MGST3 RASD1 CSRP1 PPIG PDGFA HIPK1 FAM120A FAU CHD4 HP1BP3 ACTR3 ARL4A MRFAP1 PABPN1 GADD45GIP1 HNRNPR ITGA1 RACK1 TNS3 XRN2 RBM25 PTEN POR SPATS2L LAMA4 RBMS1 PA2G4 SLC25A3 CTNNB1 RPL4 RBM17 ACTR2 EDNRB ACTB ZMIZ1 NSA2 RAD23A TCF4 WTAP RBM5 CTSZ PTK2 CCT3 LMNA PCMTD1 USP8 UBE2A SMARCA5 STARD13 SOCS3 EIF5B CEBPB BAZ1A LHFPL6 TACC1 TAGLN TBX2 BACH1 FOXP1 IRF2BP2 COPS2 CREM SLIT3 CSPG4 COX7A2 WDR82 SON MAFK HNRNPK LPP JUN EIF4E CNOT2 TOP1 BRD2 KANK2 AHNAK SLC25A5 MT1A DRAP1 HES1 ROCK1 ATP2B1 PICALM UBB KLF6 NDUFB2 RGS5 PDS5B HYCC1 AHCYL1 GGNBP2 CTSL STAT3 KTN1 NSD3 RSRC2 FILIP1L EPS8 GLRX RBPMS CAV2 C11orf96 RPL39 SGK1 ISG15 TIMM13 SPAG9 PRRX2 ANP32E
Column: Table_2.xlsx-Smooth_muscle-p_val; Table_2.xlsx-Smooth_muscle-entrezID

Genes (868): SATB2 SH3PXD2A PLEKHH2 C12orf75 CD47 IFNGR1 RSBN1L CYP1B1 FOS OMD ZC3H13 DYNC1H1 ZBTB20 RPS17 MMP14 RPL38 RPL18A CALD1 DUSP5 GGT5 OSTF1 ATP5ME CYB5A RUNX1 NDUFA13 HNMT RPL29 CDK12 ZFHX4 NSA2 XRN2 SPRED1 LUC7L LAMP2 RPS15 COL18A1 ATP5PF MOB1A ERAP2 CEBPB APP CHMP3 CHCHD1 PCBP2 XPO1 JAG1 FERMT2 CALCOCO2 ATP2B4 UPF3A FOXC2 PTEN COX6C OSTC SPTBN1 YWHAE MTIF3 ARID5B SEC14L1 CCDC82 NFIX PSME1 HIPK1 SCPEP1 ODF2L LARP7 BRD4 PHLDA1 MAGT1 VIM ATL3 FAM20C TLN1 IGFBP4 RSF1 TSC22D3 PTH1R WIF1 SPRY1 LAMA4 HSBP1 COL6A2 CCND2 HMGN3 SNX6 RBPJ NAP1L1 ARID4A WASL COL3A1 SEC31A PTPRA RPS29 ENPP2 SERINC1 LATS2 PSMA4 APOC1 PLS3 RPF2 AHCYL1 PFDN2 HNRNPD LMAN1 MYO1B ARPC5 SSPN BCL3 IKBIP SCARB2 PABPC1 TENT5A CAPRIN1 SOX4 ARPC2 IGFBP7 CLMP PTBP3 ITPRIPL2 VMP1 TUT4 TMSB4X AHR TJP1 TGFBR1 CD44 TAGLN SDC2 ASPN ATP5MF PHF14 PSMA1 ATP5PD COX7B PTPN2 TFPI BRD2 SOD2 CSRP2 MYC NREP EIF3J PTPN12 NIPBL CNN3 RFC1 HIGD2A PPA1 LTBP3 ZNF428 AP2B1 WNK1 XRN1 SPHK1 LTBP1 PRRC2B RACK1 TIMM8B RTF1 EPS8 NBL1 RAD21 BGN ATP5F1A IRF1 NAMPT IER5L CD164 SNX2 ELOVL5 ZFP36 ANP32A CFAP97 SNRPD3 GADD45B PDS5B ATP6AP2 ATP5F1E JMJD1C ATF3 PPP1R14B NDRG1 SLC20A1 WDR82 TXN G0S2 POMP RBM17 ZFP36L2 FBXO32 HNRNPH1 AFF4 NOTCH2 ITGB1 RPS27 ZFYVE16 ARID4B EIF3A BPTF SRRM1 KMT2E KLF9 S100A4 SERPINF1 PRDM2 AAK1 PDK4 MRC2 CREBRF KAT6B DNM1L CDC50A SETD2 ATP2B1 FOSL2 SKAP2 LIMA1 RPL35A UNC5B ATP5MC3 TPR FSTL1 DDX18 ENAH ICAM1 ANKH MXRA5 RALBP1 CLIC4 MEF2C HACD4 APLP2 MAFB KIAA1217 YAP1 CXCL2 LACTB DLX5 ZNF106 GLUL TCF7L2 NET1 LHFPL6 PHF3 SPATS2L REV3L AKAP9 DSE ROCK2 DNAJC10 RBFOX2 ITGAV SOCS2 PRRC2C MMP13 MYL12B RAB10 DDX21 EIF4G2 KANK2 ID3 BRD7 WDR43 RTN3 PHPT1 GNG11 PPFIBP1 MT1A APOE CXCL12 YY1 CXXC5 COL6A1 COX7A1 HES4 TLE4 AP1S2 EIF3G LIFR MAP7D3 PLEC HNRNPK CTNNA1 HDGF RNF181 MYL6 RPL39 UBXN2A YAF2 UGCG SGK1 VPS26A DPM3 SERBP1 CPQ ADAMTS1 TMSB10 RPL26 CYBA PPP1R12A RAC1 MSN UTRN PDGFRA KRTCAP2 PLAUR HCFC1R1 ANGPT2 IRF2BPL CEBPD CDC42BPA LIMCH1 CMTM6 PABPN1 RRAD CCSER2 PTX3 DEPP1 PDLIM2 GALNT1 HLA-B PSIP1 TOPORS HACD3 CNN2 HAPSTR1 TIMP3 UACA SYF2 ARRDC3 MCL1 INO80D JDP2 MAP3K2 FAT1 IFNGR2 SMG1 OSMR INHBA C1S NCAM1 GNB1 TACC1 CDC42EP3 NFKBIA RYK ATRX CCL2 TXNIP FAM120A TCEA1 ARIH1 SESN3 BMPR2 RND3 SNRNP70 TCEAL4 BICC1 ABCF1 SH3GLB1 DYNC1I1 SMC3 VCAN LYST IFITM3 ANKRD12 DRAP1 CHCHD10 TWIST1 NDUFB2 POSTN NRP1 UBXN4 FRMD6 MED13 COL14A1 IRF2 SNX3 SOCS3 ELOB KMT2C JUNB MDFIC NFE2L1 EPB41L2 RBM25 RBMS1 CFL1 ZC3HAV1 CSNK1E MIA3 PTPRD ECM2 ACTN1 C1orf54 MAML2 RPS15A IER3 RPS27L NR2F2 ZEB2 IFI16 EEA1 SKI COL8A1 NOP56 DYNC1LI1 COL4A2 RPL35 CUX1 LGALS1 VCAM1 LMNA ACTR2 RC3H1 DDAH2 MAP1B NDUFB1 SF3B1 EIF4G1 ADNP PTP4A2 ZNF292 GPC1 GPBP1 DDX3X MAN1A2 LNPEP YWHAB TUBA1B RB1CC1 GPX8 CTSZ NFIA PCM1 NRP2 PPIC COL5A1 THBS1 EDIL3 PTBP1 CCNL1 BCLAF1 NR3C1 CLTC RPL36A ARGLU1 ZFP36L1 GMFG HOOK3 EBF1 PPP1R15A IRF2BP2 MAP4K4 HMGB1 MYH9 CADM1 PRRX1 PFDN1 PLEKHA4 OGT CLEC11A CHD6 SLC2A3 FYTTD1 IER2 TCF4 STOM PRP4K FRG1 ING1 DAB2 FNDC1 FTH1 ASPH GTF2H5 PA2G4 ENPP1 STAU1 ESD SETX DNAJC15 GADD45A FOXO3 TBL1XR1 DNAJC8 BASP1 NFIL3 ABL2 NSD3 COTL1 SAV1 PPIA PPIG EMP2 EDNRA TANK RPL22 ZNF451 KIDINS220 GAS1 TNFAIP6 STAG2 SLC40A1 YWHAZ PMAIP1 RAPGEF2 COX6B1 PITPNB UBR5 TNRC6B CRIP1 MOCS2 PCOLCE CNOT2 SLIT2 NFKBIZ CPNE3 ARHGAP21 TIMM13 RPL27 USP34 KIF2A NFE2L2 CBX3 SP100 HMGN1 KIFAP3 ARL4C HNRNPUL1 THBS2 AP2S1 MPZL1 HDAC2 RSL1D1 ITGA1 BLOC1S1 NUCLEOLIN VEZT ACTN4 ST13 PPP1CC NRBP1 PSME2 MMP2 RUNX2 FKBP1A INAFM1 EMILIN1 C1R COL1A1 PRKDC ASH1L PRMT2 TPM4 NASP WWTR1 CFH APRT NDUFS7 SLC38A2 ATP5MG BCAP29 CHD4 MAPK6 RHOA TGFB1 NDUFA2 LAPTM4A KLF6 RBX1 LSP1 MKLN1 RIN2 GLRX STMP1 IFITM2 AKAP12 ANGPTL4 DDIT4 C5orf15 FLNA NFIC YPEL3 TMOD3 TNFRSF1A BHLHE40 SELENOP IGFBP3 MDK COLEC12 CDC42 KMT2A GLG1 PRSS23 ACAP2 HNRNPDL PALLD WIPF1 SPTY2D1 IK AKAP13 TSC22D2 ITGB5 CAPZB COL16A1 HES1 ID2 CSF1 TUBB ACTR3 POLR2L DYNC1LI2 MXRA8 PPP1CB CDH11 OLFML3 EMP1 PFDN4 LRP1 APPL1 CYGB SGCB FAP ANKRD28 ARF6 HLA-E TIAL1 PTGER4 ARL4A LUZP1 HNRNPU ZEB1 MORF4L1 PDGFRB LIMS1 NUCKS1 ANKRD11 RDX DPYSL2 VCL ANKRD10 GYPC MED13L HNRNPA0 VPS35 SUMO2 COL6A3 TMEM123 DUSP1 CTNNB1 METAP2 ABCA1 CAND1 TM9SF2 SET STK17B IRX3 ZNF503 NNMT ZCCHC14 ESF1 ZFHX3 CD302 SMARCA2 IFI6 SPCS3 COL4A1 IL6ST ANTXR1 NICOL1 ISG15 FUS CD74 TMCO1 KHDRBS1 NDUFS8 UPF2 TMEM50A IGFBP5 SETD5 OPTN ARHGAP5 MAP4 RSRC1 TNS3 GJA1 UBE2N PDGFA RIF1 COL5A2 FAM133B FOSB PIM1 COX16 PMEPA1 B4GALT1 DYNC1I2 JAK1 ETS1 FOXP1 PHACTR2 RBM39 CCDC25 AHNAK RPS24 XRCC5 HDGFL3 IL1R1 SYNCRIP WLS RGS16 PLEKHA5 NOTCH3 RPS19 LMO7 SFRP4 EML4 SERPINH1 IPO7 SNRPD2 ANP32E FGF7 RAB14 TGFBI MACF1 VAMP5 EGR1 S1PR3 PTMA BAX RAB13 THY1 KIF5B PTN PAFAH1B2 CAST EIF5A BACH1 TPM1 CHSY1 B2M SNAI2 SVIL SUPT5H ACTB PTMS PLSCR1 RAB31 KPNB1 ARID1B CANX BTF3L4 HNRNPR REEP3 ERRFI1 ARPC1B CGGBP1 UQCRQ BNIP3L ERGIC2 JUN WTAP KCTD12 KTN1 CAVIN3 PICALM FOXC1 IFITM1 ARL6IP5 LTBP2 TOP1 TNC NUFIP2 FBN1 CAPZA1 PIK3R1 BBX COL12A1 CTSK HEY2 FBLN1 STAT3 DDX42 EPAS1 CAP1 OLFML2B CSNK2A1 ZBTB38 CAMK2D UQCC2 NUDT4 NOLC1 SPP1 YWHAG SDCBP MPHOSPH8 AEBP1 CFD MYL12A DHX36 SEM1 COX7C SELENOF MEF2A SMAD7 EFEMP2 CD99 MYO6 SRGN MYL9 DLC1 PCDH18 QKI TBCA ELF2 IFNAR1 DDX46 HNRNPA3 ELK3 CBLB HP1BP3 BOD1L1 PFN1 TUBA1A FAM107B GSN CAMK2N1 FXR1 SH3BGRL SHC1 SASH1 TNFAIP3 EPHA3 TM9SF3 ITGBL1 SMAD5 VASP KLF10 SCP2 CEBPZ PHIP SLC44A1 OSBPL8 CD83 ZNF267 SHOC2 TAOK1 CDC42EP5 RBMS3 RPL37 TNRC6A ARHGEF12 MGMT ACTG1 TMX1 KANSL1 ZNHIT1 PRKAR1A COL1A2 CAVIN1 SF1 MARCKS SPEN MIDN CSDE1 BCL6 TPM3
Column: Table_2.xlsx-Stromal_cell-p_val; Table_2.xlsx-Stromal_cell-entrezID

Genes (562): SLC1A5 LRRC52 PCM1 MEGF10 TMEM119 IL22RA1 ZNF689 SKOR2 FEM1A SLC30A5 LRP8 DCDC2C PGF MARF1 DNAAF5 ANKRD53 PKNOX1 HOXC11 ADGRF5 OR51G2 RGS5 MAPK8IP2 SPTSSB SIAH3 MTCP1 CHD7 TOR4A TPGS2 LAMA5 RGS7BP GIPR DHFR TMPRSS9 PAK1IP1 RNASE3 IAPP TNK1 FAT3 SUSD4 CACNB2 DHX37 OAS3 EYA3 CCL1 TMEM45B MS4A15 TSLIG3B LRRC8B WDR81 COX6B1 PPP1R9B CAND1 CCDC154 ATP2B3 ZNF669 PARD6B CMKLR2 WDFY3 CNGA3 ST7 BHMT2 CMTR2 EIF2B1 KIR2DL3 PZP PRDM6 SMARCC1 RCSD1 MEGF11 WBP2NL CACTIN GET1 CAVIN3 RAB3IP HEPH SIGLEC12 NBL1 DLX1 INSM2 UPF2 VPS13B FAM124B CNGB1 RHOQ ENPEP MAN2A2 CD34 NQO1 ZNF559 CFAP157 MYOCD ANKRD18A RGS4 NLRP6 KY TMEM174 TBC1D4 IKBIP LTF COMMD6 EML1 RPA1 MMP8 ATF5 KRTAP5-6 SNAI1 TMPO PODXL C1S IL4R CLDN7 MUC19 TMEM94 EXT1 LCT ENOSF1 SPTBN5 MCMBP ANK1 OR2G6 EIF3E SLC10A2 KLF16 SLC35A5 MAMLD1 C21orf140 MAP2K7 WFDC12 FAM3A VEGFC FOXL2 LYZ THSD7A PRSS57 DIO1 CD99 BRD4 CYP3A7 MAD1L1 MAEL QSOX2 PHB1 NR1H3 ITGB6 SAMD15 GZMK FGD1 CA13 PMP2 CHRM3 H4C2 HDAC9 STAT4 KRTAP25-1 INSC SMS LRRC69 SMIM18 LEPROT WNT11 ANKMY1 AMPD1 DEFA4 HOGA1 H3-4 HTR1F SLC2A12 TMEM150A MOGAT3 USP17L7 NOS3 ASB11 LGALS14 GNL3L SLC2A4RG RMI2 CLTC ZNF141 AP5B1 FANCF STMP1 ELANE PDZRN4 RBMS3 NOP56 HS6ST3 MAT1A NTN3 ANGPT1 APOL6 OR13C2 LRRC3C SHANK3 RBM42 AARD TAS2R1 KRT33B CORO7 PRKN MCUR1 TRIM8 CATSPER4 VPS36 BCL2L2 GASK1B CNTF CLPB SLC9A2 KDM4B PDE6B MRM3 ZNF28 CLEC1B CEBPE H1-1 GINM1 OR2T12 AOPEP SULT1C3 IFNA4 PROP1 DGKQ CISD2 DLX3 ZMYND19 SIRPG SSX2IP COL12A1 KLF7 TPSG1 PTGDS CD300C PTBP2 ENTPD1 TP53INP1 HBD SLC35G4 ALDH1A1 NRSN2 MMP28 MT1HL1 LACRT CDHR4 PCDHB2 PSMD5 CDC27 PTH RAP1B SERPINC1 OR52N2 ZNF408 CD52 GABRA2 NBPF6 FNDC9 KRT79 SLC9A9 FGF9 PDHX HNRNPLL GINS3 CHL1 NFKBID MAFA PLAC1 ZNF558 TRIB3 KRT8 NOP2 SLC60A2 FBLIM1 POU3F2 GNAI1 TOP3A ASAP3 ERMN ADGRG4 HES4 ZDHHC17 CPXCR1 UXT GPC4 TMEM236 MIP TMEM35A OPALIN SRPRB GPR139 WNT9B SCARA5 PBLD ITGB1BP2 CNDP2 EFNB2 LELP1 FCRL2 PARP16 ELAVL2 OR1L1 HLA-C LIN7A CPAP FNDC10 ALDH16A1 LNX1 TP53 MFRP FAM177B UTS2B DCTN4 RPS6KB2 ASTN1 SYCP2L PFKL GUCY1B1 GCGR DNAL1 OSTF1 HCRT CTSG NUDT18 SLC26A1 RAB3A FAM50A LY96 RHBDL1 ANKRD1 SELENOS SYNDIG1L TMPRSS6 KANSL1 OR51I1 MRGPRE ZBTB35 LRRC18 TCHP PABPC4 VRK2 CLIC3 ADAMTS14 VWC2 FOXB2 PRSS41 SHC3 SYNE3 ROBO1 CCDC68 ADAM20 BEST2 MEST RAD50 NOS1 ADAMTS7 SENP7 BICD2 TNFSF8 MMP12 MAP1A SASH1 MS4A3 RAP2A PIEZO2 LY6G6F TOX2 PPP1R9A EVPL NPR3 UBE2Z MRPS16 LRIF1 SLC52A2 MOBP COPE CFI GCSAML NEK2 RNASE2 PFDN6 SLC29A2 DEFA1 TLCD5 PPM1E PLAC8 KLHL20 DRC11 PHYHIPL OXSM CCDC88C SERPINE3 NAGS LINGO4 SPACA7 FDCSP HAUS4 SNX21 RAF1 ZBED2 BMAL1 OR6C1 GPR149 PROS1 EIF1AD SIGLEC9 KCNG2 HDAC6 SV2C C4B_2 GALC SAFB DEFA3 TRAPPC9 GOLGA7B PLPPR4 CKAP2 KRTAP13-2 LGR5 SPOCK2 IL2RB AK1 COL1A2 NECTIN2 CUBN RNF152 HIC1 PRSS3 COX8C ZBTB7C CFHR2 HTR3B PRKAR2A DMRTB1 CD70 TNKS2 CHMP6 NODAL TMEM233 TUBA8 CALHM2 PRDM9 LRRC45 CD101 COL3A1 CATSPER3 DEFB114 CCDC63 SLC28A2 TGIF2LY SMN2 ANKRD54 ARHGAP23 GIMAP5 IFNA13 SERPINA2 THSD7B CRLF1 SIKE1 PTPRS RPL22L1 CD19 AUP1 CSTF1 EIF5A2 RSU1 H4C4 PLVAP RNF224 GJC2 SGPP2 KHDC3L RPL36 DGKZ BANP APOF ZBTB7A PIP4K2A EXTL3 AMBN SRRT GABRD PRLH EFCAB13 GRXCR1 LIAT1 SEPHS2 LRTOMT CIMAP2 YY1AP1 OR6C68 GDA ADGRE3 BCLAF1 DBN1 PRR32 SPARCL1 CDK5RAP2 RAD18 C8orf89 KIF4A EPHA7 KIN SLC29A3 SPATS2L TMEM74B BNC2 POLL GPR37 NDUFA9 TRIM72 PCOLCE HACD4 DSG3 ARRDC5 TMEM156 DNASE2B FBLN5 NARS2 SLC25A10 KIF1B OR9Q2 MSX2 FLG TEK ADCY1 TJP2 LRRC4C NEU2 ELOVL3 CIMAP3 HEPHL1 PLPP1 FABP6 GUCY1A1 FAM25G CEACAM8 SIX4 SNAP25 LRRIQ1 NAB2 CLSTN3 ZC3H11D TIMM17B MPO CABIN1 RUNDC3B LCE1A ZNRF2 MTCH2 POU4F2 TDRP DPYS GNA14 GALNT3 BCL2L11 ERICH1 TMEM158 STEAP2 SUN5 AKIRIN1 HTN3 C10orf62 JCAD FAM114A2
Column: Table_1.xlsx-pink_module-genes_in_pink_module
Caption: information of genes in pink module as well as enrichment functions were provided in **Supplementary Table 1**  The detailed information of genes in pink module as well as GO, KEGG enrichment functions  Click here for additional data file

Paper: PMC9271696 (part 2 of 2)
